Paper: PMC6361960
Gene lists read by software from the paper's tables and supplementary files (Rummagene). Names were converted to human gene symbols, whatever the organism studied; row order is not kept.

Column: 41598_2018_Article_37832.nxml--Gene
Caption: Among them, recently identified East Asian population-specific missense variants such as rs151193009 on PCSK9, rs1330619**4**  Nine Newly identified missense variants in known or novel lociKOREAS5 variants at known lociAC109829.1C2orf16BUD13C19orf80, DOCK6APOE2 variants at known loci (Asian-specific)APOBALDH22 novel variants at novel loci (Asian-specific)GPT
Genes (7): ALDH2, APOB, APOE, BUD13, GPT, OPRK1, SPATA31H1
